Paper: PMC8869813
Source: Rummagene, which extracts columns of genes from supplementary tables. Genes are given as human symbols even where the study used another organism, and not in the table's order.

Column: cancers-14-00970.nxml--CSCs_Markers
Genes (5): CD24 ALDH1A1 CD44 CD34 PROM1
